Paper: PMC5974033
Source: Rummagene, which extracts columns of genes from supplementary tables. Genes are given as human symbols even where the study used another organism, and not in the table's order.

Column: fmed-05-00070.nxml--DLPC
Caption: multiple myeloma, and acute B- and T-cell lymphoid leukemia were stained according to Table **2**  Antibodies used to investigate infiltration of hematologic malignancy in the central nervous systemCD38CD56aCD19CD3+ CD14CD45CD138
Genes (6): PTPRC, CD19, NCAM1, CD38, CD4, CD8A

Column: fmed-05-00070.nxml--B-ALL
Genes (6): CD38, MME, PTPRC, CD19, NCAM1, CD34

Column: fmed-05-00070.nxml--AML
Genes (5): CD34, KIT, CD38, PTPRC, NCAM1

Column: fmed-05-00070.nxml--T-ALL
Genes (6): CD38, CD34, PTPRC, CD4, CD8A, CD19

Column: fmed-05-00070.nxml--MM
Genes (5): PTPRC, SDC1, CD38, CD19, NCAM1
